Gene lists read by software from the paper's tables and supplementary files (Rummagene). Names were converted to human gene symbols, whatever the organism studied; row order is not kept.

Genes (7): KANK1 TBC1D30 HNF1A PAM ABO GPSM1 PPIP5K2
Column: v1.xml-Table_2-Gene

Paper: PMC3727235
